Paper: PMC6049505
Source: Rummagene, which extracts columns of genes from supplementary tables. Genes are given as human symbols even where the study used another organism, and not in the table's order.

Column: supp_065565.118_Supplemental_Table_S1.xlsx-miRTarBase_assessment-Unnamed_3
Caption: Supplemental Material
Genes (105): TM9SF3, DOCK10, DOCK1, TPM1, ZNF207, PDCD4, BCL6, ISCU, DOCK6, PTEN, BCL2, SP1, RHOB, REST, BTG2, PLOD3, DOCK9, VHL, DERL1, SYBU, SERPINI1, SMAD7, PPARG, TP63, SMN1, ANKRD46, RTN4, SMARCA4, SETD2, SOD3, TGFBI, RNF17, APAF1, IGF1R, NCAPG, MSH2, CDC25A, MARCKS, CCDC88A, DOCK7, ANP32A, JMY, SPRY1, PIAS3, ACSL6, CLU, TTC22, NFIB, DOCK5, TCF21, CDK2AP1, JAG1, CCDC93, IRAK1, CEP104, SPRYD4, ADAM22, SPRY2, DAXX, HNRNPK, ICAM1, HPGD, BMPR2, GDF5, CCL20, MSH6, EIF4A2, DOCK4, CYP27B1, FASLG, TIAM1, MAP2K3, MEF2C, BASP1, MYD88, COL4A1, TOPORS, LRRFIP1, NTF3, PPIF, PARP9, TIMP3, RFFL, DOCK11, ARIH2, TGFBR2, TGFBR3, PPARA, LGALS14, PLAT, RXRA, TP53BP2, RECK, SOX5, RASGRP1, MLXIP, MTAP, ZNF75D, TNF, SERPINB5, EGFR, DUSP10, TNFRSF10B, PCBP1, IL1B

Column: supp_065565.118_Supplemental_Table_S2.xlsx-miRWalk_assessment-Unnamed_3
Caption: Supplemental Material
Genes (129): GPI, FOXC2, SIRT1, SH2B2, GATA3, TTF2, PTPN14, KLF8, NHERF2, TWIST2, HLA-A, FOXA2, CDC25C, FMR1, PTEN, JAG2, COMP, GLI1, USF1, ALDH1A1, TWIST1, TP53, NOTCH1, FOXM1, GATA2, CISH, DICER1, ABCC1, CCNB1, POU3F1, INHBE, ATN1, AURKB, FOXP3, SCPEP1, COX8A, CCND1, GLI3, SUFU, ZFPM2, SKP2, SNAI2, CDKN1B, TGFB1, KLF4, BCL2, KDR, CD79A, WASF3, TBX2, GHRHR, FOXE1, SNAI3, IK, PDCD4, COL1A2, NFAT5, RUNX2, POLR1G, DECR1, CDH1, MYC, PIK3CA, FBXW11, CREB1, MAF, SUZ12, FOXL1, TBX1, THBS1, MATR3, FOXA1, VEGFA, FXR1, BCL6, LITAF, FOXF1, EPHA2, GLI2, ATP2A2, SHH, REL, SNAI1, CHRD, AKT1, MYCN, CSNK1A1, FOXP1, PTGS2, PRMT5, SFRP1, STMN2, MET, INHBC, CCND2, MITF, EGFR, MAP3K10, CFD, NOG, COL4A1, POMC, RND3, PROM1, HOXD10, RPS19, FOXR1, RAPGEF5, TCF7L2, RERE, DHH, SOX13, IHH, EGF, JUN, CDON, PLCG1, EP300, ZEB2, ZNRD2, EZH2, ZEB1, TFE3, E2F3, SCAF11, FZR1, EPCAM, ETS1, TCF3
